Paper: PMC5827095
Gene lists read by software from the paper's tables and supplementary files (Rummagene). Names were converted to human gene symbols, whatever the organism studied; row order is not kept.

Column: fonc-08-00031.nxml--Metastasis-promoting_genes
Caption: genetic alterations found to be involved in intravasation are also implicated in extravasation (Table **1**)  List of genes involved triple-negative breast cancer metastasisGeneANGPTL2ANGPTL4CDCP1COX2CSF2CXCL1/2CXCL12CXCR4CYR61EREGFGFRFSCNID1, ID3IL13Ra2IRAK1LDHLPAMAFKMLK3MYOFNOSNOTCH1/NOTCH2OPNPCDH7/CX43PKCλ/iPMLPOSTNPTHLHPTK6RAD51RAGERANKLS100A7SERPINS (NS, B2, D1)SLUGSNAILSPRY1ST6GALNAC5TGFβ1TNCTRKBTWISTVCAM1WAVE3Wnt1ΔNp63Metastasis suppressor genesFOXF2LIFRLOXL4TP63RAB1BSDPRSHARP1SSBP1TIEG1TXNIP
Genes (41): MYOF LOXL4 TWIST1 PTHLH RAB1B POSTN NTRK2 EREG LPA SPP1 LIFR BHLHE41 S100A7 SPRY1 FOXF2 RAD51 CXCL12 SSBP1 MAP3K11 CCN1 TNC CSF2 WASF3 IRAK1 PML KLF10 CAVIN2 MAFK TP63 SNAI1 PTK6 MT-CO2 CXCR4 SNAI2 ST6GALNAC5 ANGPTL4 TNFSF11 VCAM1 CDCP1 ANGPTL2 TXNIP
